Gene lists read by software from the paper's tables and supplementary files (Rummagene). Names were converted to human gene symbols, whatever the organism studied; row order is not kept.

Genes (10): ATR, NF1, CBL, TERT, EGFR, CDK12, JAK2, ASXL1, TP53, DNMT3A
Column: AO-65-46293-s1.pdf-20-Gene

Paper: PMC13809918
